Paper: PMC13759810
Source: Rummagene, which extracts columns of genes from supplementary tables. Genes are given as human symbols even where the study used another organism, and not in the table's order.

Column: Table2.xlsx-Cluster_0-Gene
Genes (189): CD3D, RPS29, FKBP5, RPL21, RPLP0, CD3E, RPS9, LEF1, MCUB, DDX17, RPS28, PABPC1, NELL2, RPL3, SEPTIN6, RPL18, RPL4, CD27, RPS3A, TXNIP, EEF1A1, RPL37A, RPLP2, RCAN3, THEM4, IL7R, GSTK1, CYLD, LDHB, TNFAIP8, FHIT, NAP1L1, RPL18A, NOP53, RPL27, MT-ND2, LUC7L3, RESF1, LDLRAP1, RPL13, RPS18, RPSA, GCC2, CD3G, RPS5, NOSIP, GOLGA8A, CD28, RIPOR2, RPS8, CNN2, TC2N, RPLP1, RACK1, ETS1, CXCR4, EIF4B, RPS14, BCL2, PAG1, RPS21, RPL23, RPL6, RPS10, PIK3IP1, ITK, TRAT1, RPL17, RPL28, ARID5B, ANKRD12, CD4, FYB1, FAM13A, ARHGAP15, TPT1, RPS17, RPS20, RPL32, SF1, SKP1, ANK3, PSIP1, PPP1R2, TMEM63A, TESPA1, GPR155, CD44, N4BP2L2, SPOCK2, NCK2, RPL35A, ITGA6, RPL8, VIM, FXYD5, RPS15, RPL7, RPS16, TRABD2A, RPL13A, ATM, CCR7, CAMK4, NSA2, ATP8B2, RPL5, RPS4X, UBA52, RPL14, NCF1, EEF2, RPL12, OXNAD1, RPL24, RPL30, MBNL1, SESN3, TRAF3IP3, MAML2, MAL, FOXP1, RPS27, PRKCA, RPS23, RPS12, NPM1, INPP4B, RPS2, RPL27A, RIC3, MPHOSPH8, BTG1, RPL11, RPL37, SARAF, LEPROTL1, AQP3, RPL31, SERINC5, RPS6, RPL10, TTC3, TSHZ2, IL6ST, EIF3E, TNFRSF25, DGKA, RPL36, RPS13, FLT3LG, MAP3K1, PABPC4, SELL, RPL29, PLP2, AAK1, SMCHD1, EEIG1, COTL1, TSC22D3, RPL22, BCL11B, RPS26, ABLIM1, PDE3B, RPL19, CDC14A, TCF7, MT-ND3, STMN3, SATB1, RPL34, TMEM123, CD52, PNISR, EML4, IL6R, LTB, BIRC3, GPR183, RPL9, HELB, RPL39, RPL36A, RPS25, RPL38, RPS11, EEF1B2

Column: Table2.xlsx-Cluster_1-Gene
Genes (197): KIFC1, H1-0, CDK1, PRDX2, DYNC2I2, H4C3, HTRA2, GFI1B, TUBB, HBB, FKBP8, SLC1A5, RAD21, KIF11, CAT, ADD2, ESCO2, KLF1, LGALS3, MKI67, CENPW, ANK1, RHD, HEBP1, MBOAT2, NSD2, DLGAP5, PIGQ, EPOR, MXD3, NUF2, CDC27, SMC4, MZT1, ATP1B2, CALM3, TRAK2, MPP1, CCNA2, TRIM10, CDKN3, CD36, DPM2, ATAD2, FECH, CCNB2, PTMS, UROD, CPOX, RAD23A, H2AZ1, LBR, SGO1, TUBA1B, BIRC5, HBD, H2AX, EIF1AY, HBA2, BMP2K, TAL1, STOM, AP2A1, H2AJ, CARHSP1, SLC25A37, RBM38, RHAG, C21orf58, RAN, FHDC1, STRADB, TMPO, TPX2, HMBS, TROAP, SMC2, SOX6, GUCD1, BCAM, SLC7A5, FTH1, OSBP2, ACHE, AQP1, GMPR, HBQ1, CKS1B, TOP2A, GFUS, HES6, UCP2, RHEB, AMMECR1, CA1, GATA1, MOB1B, MFHAS1, SLC2A1, HBA1, STK11, KNL1, SLC6A8, TSPO2, LYL1, UBE2C, DCK, HDGF, UBAC1, ALAD, CLCN3, SPTB, UROS, UBB, BLVRB, ATP5IF1, CKAP2L, YBX3, DMTN, AHSP, H3-3A, TFRC, SLC25A39, HEMGN, DNAJC9, NFE2, CMAS, KIF23, HMGB2, DHRS13, H1-10, NFIA, MYBL2, ABCB10, CR1L, TESC, MGST3, GYPB, AGO2, GYPC, HAGH, BOLA3, FAM117A, SPTA1, HBM, ANKRD9, GYPE, PTTG1, NME4, HMGN2, TACC3, PCLAF, MINPP1, TFDP1, MIMS2, SELENBP1, SNCA, NCAPG, GUK1, AP2S1, GADD45A, UBE2S, TOP1, EIF2AK1, OAT, SLC3A2, EPB42, GLRX5, ABHD5, GCLM, RBX1, MAP2K3, CENPE, NUSAP1, GYPA, SLC22A16, CA2, PRC1, PPP1R15A, CKS2, TLCD4, CENPF, SLC4A1, RHCE, TUBG1, ALAS2, ASPM, ST6GALNAC4, BSG, RAB6B, TUBB4B, ANP32B, MPC2, YBX1, UBE2T, FBXO7, NUDT4

Column: Table2.xlsx-Cluster_2-Gene
Genes (198): TXN, CKS1B, HPRT1, CD59, FKBP4, MIS18A, MRPL12, HSPE1, HMBS, ERH, HNRNPAB, RBX1, NDUFC1, DNAJC9, MRPL15, DENND10, LMNA, ZWINT, CENPX, MGST2, SLIRP, MRPL13, AIG1, TFDP1, UQCRH, GADD45GIP1, RUVBL2, FHL2, TUBA1B, S100A6, MAD2L1, PAICS, ADISSP, ZNRF1, HBQ1, EIF1AY, PRDX4, SNCA, PYCR1, GGH, CCT2, ATP5MF, NME4, SYNGR1, NUCB2, H2AZ1, BOLA3, PARVB, DUT, COPS3, ECH1, CKS2, STRADB, SNRPG, ALYREF, SLC39A3, APOE, NDUFS5, PTGES3, MRPL3, TK1, PHB1, GLRX5, RPL8, UBE2T, EIF4EBP1, MRPL51, BLVRB, LSM7, SOD1, LYL1, TIMM13, CISD2, LXN, TPM1, PCNA, TMEM14C, SMC2, ILF2, CHCHD2, REXO2, TUBA1C, HEBP1, PPP1R14B, SCCPDH, ODC1, NMNAT3, PKIG, PSMG1, HACD1, APOC1, HMGB1, ADI1, MPST, GATA1, PAFAH1B3, SLC39A4, HMGB2, CHPT1, ATP5F1B, PCLAF, MYB, RPS5, UBAC1, PSMB1, GTSF1, UROD, CD36, C1QBP, SPINT2, CAT, VDAC3, TYMS, EPDR1, GMNN, HMGN5, MPP1, ISOC2, ANK1, GFI1B, FAM178B, CENPU, EBNA1BP2, HMGA1, TMEM14B, MBOAT2, NDUFAB1, TST, SMIM1, MCM4, SRI, CST3, CCNB2, HES6, PRDX3, TEX30, MINPP1, RHAG, ALDH1A1, RCL1, FCGRT, TXN2, TSC22D1, KLF1, HSP90AA1, ATP5MC1, LSM5, POLE2, SNRNP25, CNRIP1, YBX1, SNRPF, LMO2, HSPD1, MRPL37, CDK4, GCSH, TIMM10, CENPF, HMGB3, TUBB, POLD2, ATP5PF, BLVRA, STMN1, GGCT, HSP90AB1, LSM3, FTL, KCNH2, PCCB, PLIN2, CA1, ATP5MC3, PSMB5, UQCC2, NUDT1, PRKAR2B, PRDX2, ATP5IF1, NME1, LSM4, ANP32B, MPC2, STOML2, SNRPE, TIMM8B, SLC39A8, RANBP1, SRM, RPA3, YBX3, FTH1, SMIM10, CENPW, RAN, GMPR, NOP10

Column: Table2.xlsx-Cluster_3-Gene
Genes (197): PTGDR, HCST, TGFBR3, TLN1, DDIT4, IGFBP7, ARL4C, PRF1, CDC42, RAB8B, CD63, IVNS1ABP, METRNL, TXK, ITGAM, IGF2R, IL2RB, GZMM, CLIC3, SPON2, TBX21, UTRN, CAP1, CDC42SE1, CX3CR1, RHOC, MSN, C1orf21, PTPRE, HSH2D, CALM1, ASCL2, GZMB, PTPRC, LYST, PXN, PTPN4, BZW1, SYNE2, NCR1, GZMA, ITGB2, PLAC8, AKAP13, SEPTIN7, GNPTAB, CCL5, DDX5, RAC2, FGR, APMAP, XBP1, PRKCH, ZFP36, CMC1, GK5, ABI3, RUNX3, LNPEP, CAST, HAVCR2, IRF1, SRGN, FOSL2, B2M, ITGAL, TES, LITAF, CFL1, TGFB1, ACTN4, KLRB1, APOL6, CLEC2B, CEBPD, TAPBP, FNDC3B, GPR65, S1PR5, LCP1, CD7, CCND3, TMSB4X, CYRIB, SYNE1, YWHAZ, FGFBP2, FCER1G, SAMD3, PRMT2, SPN, PLEK, IL2RG, BIN2, DOK2, CTSC, ACTB, PTGDS, DHRS7, LYN, ZAP70, GZMH, PFN1, SASH3, ID2, CST7, PYHIN1, ARPC2, UBB, TYROBP, ZEB2, WIPF1, PRSS23, HLA-B, MBP, KLRC1, AKNA, MYBL1, FCGR3A, MCTP2, HOPX, PTPN18, ACTR2, TPST2, CYBA, CD53, HLA-C, CTBP2, CHST12, C12orf75, CEP78, RAP1B, TLE5, RASSF4, CD38, MLC1, CD247, NKG7, SUN2, IFITM2, PLAAT4, DIP2A, HIPK2, GNG2, MATK, EFHD2, MT2A, JAK1, IFI16, MIDN, FLNA, IER2, OSTF1, HLA-E, CCL4, LAT2, LGALS1, TTC38, CTSW, AOAH, ADAM8, MTSS1, RNF213, KLRD1, PTPN12, ADGRG1, ABHD17A, BHLHE40, DBI, KLRF1, GNLY, CXXC5, CLIC1, H3-3B, SH3BGRL3, IQGAP1, NHERF1, CHST2, HLA-F, FMNL1, PIP4K2A, LPCAT1, CTSD, PDIA3, CD164, NCAM1, MYO1F, LSP1, HLA-A, APOBEC3G, ADGRE5, SLAMF7, UBC, CD300A, SH2D1B, GSTP1, STK10

Column: Table2.xlsx-Cluster_4-Gene
Genes (193): YWHAE, FABP5, EMID1, CXCL2, BEX3, NCF4, PRDX1, TKT, YBX3, EIF3E, RPL7, RAB32, TIMM13, IFITM3, MGST2, TNFSF13B, CREG1, MSI2, CD302, CDK6, FTL, NAMPT, RPL26, MBOAT7, BTF3, KLF10, RPL7A, CCNB1IP1, STMN1, NPDC1, ERG, ZNRF1, EAF2, HLA-DMA, PRDX6, RTN3, RPL15, IMPDH2, RPS18, ATP8B4, RPS3A, GSTP1, RACK1, ZMIZ1, HLA-DQB1, SPI1, RPL37A, RAB13, CKS2, ADAM28, LMO2, EBPL, HSBP1, SERPINB1, TRPS1, TCEAL4, ASAH1, FOS, LGALS9, HSP90AB1, JUN, COMT, HINT1, LYL1, RPL5, LAPTM4A, SPINT2, MYB, RPS8, GAPDH, EEF1B2, IGLL1, GATA2, LEPROT, MAP7, GUCY1A1, LST1, BZW2, IL1B, H1-0, TFPI, SYPL1, RUNX1, ETV6, PTMS, CST3, HMGA1, MSRB3, RPS24, CAT, ITM2C, CSF3R, SMIM24, CCDC88A, SPINK2, NFKBIZ, TXN, TSC22D1, RPLP1, TALDO1, CUX1, BEX2, CLU, RPL12, HLA-DRA, RNF24, RNF130, RPS2, RPS4X, PLAGL1, HLA-DRB1, HLA-DPA1, RPS6, EGR1, IGFBP7, NACA, PHACTR1, CD82, IL18, ENO1, RPLP0, HSPD1, FOSB, DDAH2, ATP2C1, CD74, RPL10A, VAMP8, MTURN, NPC2, RAB34, ANKRD28, PPP1R14B, GNAQ, RPS23, HHEX, SSBP2, APLP2, H3-3A, HSPB1, APEX1, NFKBIA, EVA1B, MYADM, PRSS57, HLA-DPB1, NFE2, CALHM6, TFEC, UQCRH, ARMH1, GNA15, CLEC11A, ETS2, DPPA4, IGF2BP2, NPR3, CXCL8, LSM7, HSD17B11, MACROH2A1, TAGLN2, PPP1R15A, NREP, ATP5MC2, CEBPA, DUSP1, HNRNPA1, SLC39A3, GLUL, IER2, RPS9, ANGPT1, NPM1, IRAK3, LAPTM4B, LRRC75A, CD34, MGST1, MEF2C, NUCB2, TM7SF3, TUBA1A, TMEM14C, AIF1, NRIP1, EGFL7, RGS18, C1QTNF4, MEST, TCF4, BCL11A, SOX4

Column: Table2.xlsx-Cluster_5-Gene
Genes (193): MT-CO2, PPIB, CD8A, PSME1, CD81, TBC1D10C, C12orf75, HLA-B, ACTB, PLAAT4, ARPC3, OSTF1, LGALS1, YWHAQ, LY6E, IL2RG, MT-ND5, ID2, OST4, FLNA, ANXA1, S100A11, PFN1, MYL12A, ZEB2, MT2A, RASAL3, GZMH, CLIC1, ADGRE5, SERF2, TNFRSF1B, KLRG1, GZMB, RNF213, CMC1, TMBIM6, S100A4, SAMD3, S100A6, BLOC1S1, ACTN4, S1PR5, SSR4, HLA-F, RPS19, PLEK, CTSC, UBC, LCP1, KLF2, CDC42, LSP1, PTP4A2, PRF1, DBI, LCK, GNG2, PSMB9, CD53, AHNAK, RAP1B, CHST12, ARPC5L, CST7, CAP1, MYO1F, PTPRC, MT-CYB, HLA-DPB1, SEPTIN7, PLEKHF1, CCL4, ARHGDIA, SSBP4, ADGRG1, HLA-E, TMSB4X, CFL1, CD3G, CD99, NKG7, PAXX, SYNE1, HBB, CORO1A, IKZF3, SYNE2, HCST, SRP14, C1orf21, MYBL1, LYAR, FGFBP2, MYL6, MT-ATP6, KLRD1, TMEM50A, APMAP, LITAF, IL32, APOBEC3G, IFITM2, MYL12B, CD52, EMP3, HLA-DPA1, S100A10, ARPC2, B2M, ITGB7, ANXA6, GZMA, CD63, MT-CO1, PPP1R18, ANXA2, TMSB10, TGFB1, SH3BGRL3, FYN, PSMB8, ATP5F1E, RPL23A, CALM1, ARL4C, CD3D, NHERF1, MSN, GUK1, HLA-A, CD2, CD8B, THEMIS, GAPDH, SUB1, CLEC2D, LPCAT1, ATP6V0E1, HBA2, PPP2R5C, SRGN, GZMM, GNLY, SLAMF7, PRKCB, HOPX, CTSW, OAZ1, CX3CR1, FCRL6, GMFG, REEP5, ACTG1, HLA-C, ABHD17A, TAPBP, RABAC1, TLE5, GNAI2, EFHD2, CCDC107, ARPC1B, TIGIT, PPDPF, ARAP2, CYBA, CD48, CD3E, TRIR, RAC2, ARHGDIB, PTPN4, RPS4Y1, RUNX3, LAG3, TPST2, ITGAL, UBB, CCL5, TGFBR3, CAPZB, MBP, MATK, VIM, RASSF1, DOK2, TMA7, TBX21, CLEC2B, ITGB2, PYHIN1, MYO1G

Column: Table2.xlsx-Cluster_6-Gene
Genes (197): CAT, MPP1, GLUL, MARCHF8, GCLC, CA2, HEMGN, HAGH, GLRX5, HBD, TMEM86B, DMTN, HBB, SPTB, RBX1, FBXO9, RIPOR3, WNK1, SLC6A8, HBQ1, ERMAP, GSPT1, ABHD5, SOX6, MIMS2, BPGM, HDGF, MFHAS1, MAP2K3, NCOA4, PPME1, TRIM58, GADD45A, OSBP2, ATP6V1D, STRADB, GFUS, EIF2AK1, STOM, ADIPOR1, REXO2, UBXN6, RAPGEF2, FKBP8, CA1, GPCPD1, FBXO7, CCNDBP1, E2F2, MARK3, FBXO30, SOD1, DCUN1D1, AHSP, MICAL2, KLF1, GUCD1, PNP, CPOX, PDZK1IP1, PTMS, HBM, TFRC, CD36, CCS, FECH, LGALS3, RHCE, PIM1, ATOSB, TRIM10, MOB1B, YOD1, DPM2, SNX3, UROD, RHD, NFIA, ANKRD9, YBX3, MOSPD1, HBA2, RXRA, ZNF451, SLC25A39, ARL4A, TFDP1, SMIM5, FIS1, NFIX, ALAS2, FTL, NFE2, EMC3, EPB41, IFI27, ATP6V0A1, ISCA1, ANP32B, EP300, SELENBP1, OAT, ITSN1, XPO7, BNIP3L, TOP1, LYL1, MAN1A1, SEC62, RHAG, PIGQ, TENT5C, MXI1, UBB, SNCA, YPEL4, FHDC1, NARF, NUDT4, RAD23A, RNF10, TSPAN5, UBAC1, SIAH2, MINPP1, HBA1, ARHGEF12, CPEB4, STK11, TFDP2, YPEL3, SLC1A5, FLCN, MKRN1, GYPA, GATA1, ANK1, UBE2H, PRDX2, CDC34, IBA57, TMOD1, SLC2A1, IFIT1B, EPB42, BCL2L1, TESC, BSDC1, TAL1, GCLM, GUK1, GYPC, H1-0, HECTD4, RB1CC1, EIF1AY, HMBS, SLC4A1, NATD1, SPECC1, RBM38, CLCN3, TERF2IP, DCAF12, TALDO1, CHPT1, TRAK2, PSMF1, TNS1, USP15, TLCD4, STMP1, BCAM, GMPR, PPP1R15A, H2AJ, CMAS, MAF1, FGFR1OP2, PITHD1, CTSB, GYPB, BSG, MKNK2, CTSL, SLC7A5, JAZF1, NPRL3, FAM117A, SLC25A37, TMCC2, FOXO3, BMP2K, SPTA1, BLVRB, FRMD4A, TSPO2

Column: Table2.xlsx-Cluster_7-Gene
Genes (199): HMGN5, HMGB3, GMNN, SLC25A37, FBXO5, APOC1, RPL8, RPS13, RPLP1, FTL, RPL7, H1-0, SMIM1, SNRNP25, RPL35, NUSAP1, NUF2, IFI27, HBA1, CCNB1, BIRC5, BRCA1, REXO2, ANK1, RPS15, CENPU, LGALS3, MRPL51, UBE2S, HSP90AB1, MYL4, HBD, ZWINT, STMN1, RPS18, GYPA, RPLP0, HBM, RPS7, GTSE1, COX7B, CLSPN, RPL24, RPSA, KIF11, KPNA2, H4C3, GYPB, UBAC1, UQCRH, HSPD1, CCNA2, CKS1B, CKS2, TFRC, MKI67, SYNGR1, RPL15, MCM4, SLC25A39, CDK1, HDGF, HBA2, MPC2, ATP5MC3, MIMS2, NME1, TALDO1, CA1, KIFC1, CCT2, KCNH2, ASPM, DLGAP5, TFDP1, SERF2, NUCLEOLIN, CDKN3, SMC2, HMGN2, TIMM8B, CD36, RPL18, RRM1, CHCHD2, TIMM13, GLRX5, RPS16, CDC20, BOLA3, RHAG, CDT1, TPX2, HBB, SLC4A1, UBE2T, ATP5IF1, NUDT1, YBX1, TUBB4B, HES6, LXN, H2AX, HMBS, MGST3, AP2S1, NMU, TUBG1, NACA, RPS3, HSP90AA1, HMMR, EIF4EBP1, RPL14, SMC4, ALAS2, CENPM, ANP32B, DTYMK, UQCC2, CENPE, TMEM14C, CENPF, CCNB2, KIF15, PTTG1, DNAJC9, H1-5, LMO2, DYNLL1, RPS5, RRM2, DUT, MBOAT2, SPTA1, ORC6, UROD, TUBB, TESC, RPS2, PPP1R14B, HMGB1, OAZ1, NASP, RPS24, PRDX2, TYMS, PCNA, PCLAF, CDCA8, YBX3, RPL7A, MAD2L1, GYPC, TXN, RPA3, FTH1, HEMGN, RPL29, KLF1, H2AZ1, FEN1, MYBL2, RPS9, GAPDH, PPIA, CENPN, RAN, TCP1, ATAD2, RPS12, HNRNPAB, H3-3A, TOP2A, UBE2C, CA2, SNCA, UHRF1, S100A6, KNL1, SGO1, CENPW, PSMG1, AHSP, UBB, NME4, TROAP, PRKAR2B, HBQ1, BLVRB, TUBA1B, RPS3A, TK1, HMGB2, RANBP1, PTMA, ASF1B, TMEM14B, TUBA1C

Column: Table2.xlsx-Top_Markers_Summary-Unnamed_1
Genes (125): NKG7, FTH1, TYROBP, PRDX2, SPON2, IL32, BLVRB, TUBA1B, UQCRH, CAMK4, HBA2, HLA-C, DGKA, GZMM, BNIP3L, HBB, HLA-DRB1, PRSS57, YBX3, TXNIP, RPS24, NAP1L1, UROD, HBD, PRF1, ITGB2, PPP1R14B, FOS, TMEM123, SLC25A39, IFITM3, RPLP2, RPL31, CENPW, LEF1, ANK1, HLA-DRA, ACTB, ARL4C, GATA1, CTSW, CD8A, CENPU, EEF1A1, KLRD1, SOX4, SNCA, NME4, TCF7, GYPA, LTB, CST7, MPC2, HMBS, GZMH, AIF1, BSG, EFHD2, LMO2, SH3BGRL3, CLIC3, TYMS, CENPF, INPP4B, GZMB, HSP90AB1, APOC1, FCER1G, S100A4, KLRF1, YBX1, H3-3A, HLA-B, HMGB1, RAN, ALAS2, TMSB4X, IL2RB, BIRC3, GZMA, SLC4A1, SNRPE, CD3G, RPL5, PRKAR2B, EGFL7, CA1, TMEM14C, HSPD1, CCR7, RPL8, IL7R, HEMGN, SLC25A37, RPL13, LGALS3, RCAN3, GLRX5, GAPDH, AHSP, KLRG1, GYPC, REXO2, HLA-A, HCST, STMN1, SLC2A1, CD3D, HMGB2, CCL5, CD247, CA2, TUBB, HBM, RPL13A, PCLAF, CSF3R, PTMA, MACROH2A1, CD34, LST1, FCGR3A, FOXP1, GNLY, HBA1

Column: Table1.xlsx-Immune_Cell_Scores-免疫细胞类型评分
Genes (8): NCAM1, MS4A1, CD3D, CD8A, FCGR3A, CD4, CD14, NKG7

Column: Table1.xlsx-Gene_Expression-关键基因表达统计
Genes (34): CXCL8, CD14, CD68, LAG3, TNF, RUNX1, GNLY, CD28, NKG7, CD8A, CD8B, NCAM1, CD4, FCGR3A, CD3D, TET2, TIGIT, MS4A1, PDCD1, U2AF1, CD19, IL1B, IFNG, DNMT3A, ASXL1, IL10, SF3B1, IL6, HAVCR2, SRSF2, TP53, CD79A, CTLA4, ITGAM
